Source: Rummagene, which extracts columns of genes from supplementary tables. Genes are given as human symbols even where the study used another organism, and not in the table's order.

Genes (27): ADIPOQ APOA4 APOC4 APOE APOM ATXN2 AZGP1 BTD C3 C8B CRP FN1 GSN IGFBP2 ITIH1 KNG1 LUM PA2G4 PGLYRP2 PPBP SAA2-SAA4 SERPINA6 SERPINF2 SERPING1 TGFBI TPM4 TTR
Column: fendo-14-1271929.nxml--Gene_symbol
Caption: compared our data with findings from several serum proteome studies in T1D patients (29). **Table 2**  Protein candidate biomarkers discovered by proteomicsADIPOQAPOA4APOC4APOEAPOMATXN2AZGP1BTDC3C8BCRPFN1GSNIGFBP2ITIH1KNG1LUMPA2G4PGLYRP2PPBPSAA2-SAA4SERPINA6SERPINF2SERPING1TGFBITPM4TTR

Paper: PMC10599151
